Paper: PMC8897867
Source: Rummagene, which extracts columns of genes from supplementary tables. Genes are given as human symbols even where the study used another organism, and not in the table's order.

Column: 12934_2022_1757_MOESM1_ESM.docx-1-Gene
Caption: as xylose induces a starvation response and increases the expression of adaptive stress-response genes [3**1**]  Additional file 1: Gene targets of Znf1 in the central carbon metabolism during growth on the glucose-xylose shift
Genes (14): TPI1, PGK1, MT-CO1, GPD1, ADH1B, SLC5A5, HK1, ENO1, HK2, GPD2, PFKFB3, PFKM, PYDC1, ADH1A
